Paper: PMC8871389 (part 2 of 3)
Gene lists read by software from the paper's tables and supplementary files (Rummagene). Names were converted to human gene symbols, whatever the organism studied; row order is not kept.

Column: elife-70726-supp1.xlsx-HEK293T_-_ATM_inh_v_DMSO_-_INS-Gene_name
Caption: more after CPT treatment compared to only 29 proteins that aggregated less (Figure 2A, **Supplementary file 1**)  MS/MS datasets of aggregated and whole-cell lysate (WCL) protein fractions
Genes (676): A2M A2ML1 ABCF1 ACADM ACIN1 ACTBL2 ACTC1 ACTG1 ACTN1 ACTN4 AGA AHCY AKAP9 ALDH18A1 ALDOA ALMS1 ALOX12B ALOXE3 ALYREF AMOT ANXA1 ANXA2 ANXA5 AP2B1 APOA1 APOB APOD APRT ARF1 ARF4 ARG1 ARGLU1 ARL6IP4 ARPC4 ASAH1 ATAD3A ATP5F1A ATP5F1B AZGP1 B2M BCLAF1 BLMH BPIFA1 BPIFB1 BTN1A1 BUB3 C11orf98 C1orf35 C2CD3 C3 C8orf33 CACYBP CALML5 CAND1 CAPN1 CAPRIN1 CASP14 CAT CBX3 CBX5 CCDC124 CCDC138 CCDC14 CCDC77 CCP110 CCT2 CCT3 CCT4 CCT5 CCT6A CCT7 CCT8 CD55 CD59 CDC5L CDK5RAP2 CDSN CEP120 CEP128 CEP131 CEP135 CEP152 CEP170 CEP192 CEP250 CEP290 CEP295 CEP350 CEP55 CEP57 CEP57L1 CEP63 CEP68 CEP72 CEP78 CEP95 CEP97 CHERP CHTOP CIT CKAP4 CKAP5 CKB CKMT1A CLTC CNTRL COL1A1 COL1A2 COL4A1 COL4A2 CORO1C CPA4 CPNE3 CPS1 CROCC CS CSE1L CSNK1D CST6 CSTA CSTB CTNND1 CTSD CUX2 DARS1 DCD DDX1 DDX17 DDX18 DDX21 DDX39B DDX3X DDX41 DDX46 DDX5 DEK DGKA DHX15 DHX30 DHX9 DKC1 DMBT1 DNAH5 DNAJA1 DNM2 DRG1 DSC1 DSC3 DSG1 DSG2 DSP DST DSTN DYNC1H1 DYNLL1 EBNA1BP2 ECM1 EEF1A1 EEF1B2 EEF1D EEF1G EEF2 EFTUD2 EGFL7 EIF1AX EIF2S1 EIF2S2 EIF2S3 EIF3A EIF3B EIF3C EIF3D EIF3E EIF3L EIF4A1 EIF4A3 EIF5A ELAVL1 EMD EMG1 EMILIN3 ENO1 EPRS1 ERH ETFA ETFB EVC2 EVPL EWSR1 EXOSC10 EXOSC4 F13A1 FABP5 FAM133B FASN FAU FBL FEN1 FGG FKBP4 FLNA FLNB FN1 FUS FXR1 G3BP1 GAPDH GDF15 GDI2 GGCT GLUL GM2A GNAI2 GNAI3 GNAS GNB1 GNG12 GNL3 GOLGA4 GPNMB GSDMA GSN GSTP1 GTF2I H1-0 H1-10 H1-2 H1-4 H2AC20 H2AC6 H2AZ2 H2BC14 H2BC21 H3-3A H4C1 HADHA HADHB HAL HBA1 HBB HDLBP HMGA1 HMGN2 HNRNPA0 HNRNPA1 HNRNPA2B1 HNRNPA3 HNRNPC HNRNPD HNRNPF HNRNPH1 HNRNPH3 HNRNPK HNRNPL HNRNPM HNRNPU HP HP1BP3 HPX HSD17B10 HSD17B4 HSP90AA1 HSP90AB1 HSP90B1 HSPA1B HSPA5 HSPA8 HSPA9 HSPB1 HSPD1 HSPE1 IARS1 IDE IDH3A IFFO1 IGF2BP1 IGL IK ILF2 ILF3 IMPDH2 IPO5 IRS4 ISOC1 IVL JCHAIN JUP KARS1 KBTBD8 KHDRBS1 KIAA0825 KIAA1328 KIF14 KIF20B KIF23 KIF2A KIF2C KIF4A KIF7 KLK5 KPLCE KPNB1 KPRP KRT18 KRT6B KRT76 LARS1 LCN1 LCN2 LDHA LDHB LDLR LGALS3 LGALS7 LMNA LMNB1 LMNB2 LONP1 LRPPRC LRRC40 LRRC47 LRRC59 LRRC8E LTBP1 LTBP4 LTF LUC7L LUC7L2 LUC7L3 LYZ MACROH2A1 MACROH2A2 MAGOHB MAP4 MATR3 MCM10 MDH2 MDK MIB1 MKI67 MSN MTHFD1 MTHFD1L MTREX MUC5B MYH9 MYO1C NACA NACA2 NCCRP1 NEK2 NES NHP2 NIN NME2 NOC2L NOLC1 NONO NOP2 NOP56 NOP58 NPM1 NUCB1 NUCLEOLIN NUDT10 NUMA1 NUP93 NUP98 OAT ODF2 OFD1 PA2G4 PABPC1 PAICS PARP1 PATJ PCBP1 PCBP2 PCM1 PCNT PDCD6IP PDHA1 PDHB PEBP1 PERP PFN1 PGAM1 PGAM5 PGK1 PHB1 PHF6 PHGDH PHLDB1 PIGR PIP PKM PKP1 PLBD1 PLK1 PLS3 PNN PNP POF1B POLDIP3 PPIA PPIB PPIG PPL PPP1CA PPP1R18 PPP2R1A PPP3CA PRC1 PRDX1 PRDX2 PRDX6 PRKDC PRP4K PRPF19 PRPF38A PRPF38B PRPF40A PRPF6 PSMA1 PSMA3 PSMA4 PSMA5 PSMA6 PSMA7 PSMB1 PSMB5 PSMB6 PSME4 PTBP1 PXDN QSOX1 RAB5C RAB7A RAC1 RACGAP1 RACK1 RAI14 RAN RANGAP1 RAP1B RARS1 RB1CC1 RBBP4 RBM14 RBM15 RBM17 RBM25 RBM39 RBM8A RBMX RCC1 RCC2 RNASE4 RNASE7 RNPS1 RPL10 RPL10A RPL11 RPL12 RPL13 RPL13A RPL14 RPL15 RPL17 RPL18 RPL18A RPL19 RPL21 RPL22 RPL23 RPL23A RPL24 RPL26L1 RPL27 RPL27A RPL28 RPL29 RPL3 RPL30 RPL31 RPL32 RPL34 RPL35A RPL36 RPL37A RPL38 RPL4 RPL5 RPL6 RPL7 RPL7A RPL8 RPL9 RPLP0 RPLP2 RPS10 RPS11 RPS12 RPS13 RPS14 RPS15 RPS15A RPS16 RPS17 RPS18 RPS19 RPS2 RPS20 RPS21 RPS23 RPS24 RPS25 RPS26 RPS27 RPS27A RPS28 RPS3 RPS3A RPS4X RPS5 RPS6 RPS7 RPS8 RPS9 RPSA RRP15 RRP1B RRP9 RRS1 RSRC2 RTCB RUVBL1 RUVBL2 S100A11 S100A14 S100A16 S100A4 S100A7 S100A8 S100A9 SAFB SAP18 SARNP SBSN SCAF1 SDR9C7 SERBP1 SERPINA1 SERPINA12 SERPINA3 SERPINB12 SERPINB3 SERPINB4 SERPINB5 SERPINB7 SERPINC1 SET SF1 SF3A3 SF3B1 SF3B2 SF3B3 SFN SFPQ SFSWAP SHMT2 SHROOM3 SLC25A1 SLC25A11 SLC25A3 SLC25A5 SLC25A6 SLURP1 SMARCA5 SND1 SNRNP200 SNRNP40 SNRNP70 SNRPA SNRPA1 SNRPD2 SNRPD3 SNRPE SNRPF SNRPN SNU13 SON SPICE1 SPRR1B SPRR2B SPRR2D SPRR2E SPTBN2 SRP14 SRP9 SRRM1 SRRM2 SRSF1 SRSF10 SRSF11 SRSF2 SRSF3 SRSF4 SRSF6 SRSF7 SRSF9 SSRP1 SSX2IP ST13 SUB1 SUPT16H SYNCRIP TAGLN2 TALDO1 TBC1D31 TCP1 TECR TF TGFB1 TGM1 TGM2 TGM3 TGM5 THRAP3 TIMP3 TKT TLN1 TMPO TOP1 TOP2A TOP2B TP53 TPI1 TPX2 TRA2A TRA2B TRMT10C TTLL11 TTN TUBA1B TUBA4A TUBB TUBB4B TUFM TXN U2AF1 U2AF2 U2SURP UBA1 UBE2M UGCG USP10 VAT1 VCL VCP VDAC1 VDAC2 VIM WDR18 WDR36 WDR6 WRAP73 XRCC5 XRCC6 XRN2 YWHAB YWHAE YWHAZ ZC3H11A ZC3H14 ZG16B

Column: elife-70726-supp1.xlsx-HEK293T_-_CPT_v_DMSO_-_INS-Gene_name
Caption: more after CPT treatment compared to only 29 proteins that aggregated less (Figure 2A, **Supplementary file 1**)  MS/MS datasets of aggregated and whole-cell lysate (WCL) protein fractions
Genes (969): A2ML1 AARS1 ABCE1 ABCF1 ABCF2 ACADM ACAT1 ACAT2 ACIN1 ACLY ACO2 ACOT7 ACP1 ACTC1 ACTG1 ACTN1 ACTN4 ACTR1A ACTR2 ACTR3 ADAR ADSL AGK AHCY AHNAK AHSA1 AIFM1 AIMP1 AIMP2 AK1 AK2 AKAP8 AKAP9 AKR1B1 ALDH18A1 ALDH1B1 ALDH2 ALDH7A1 ALDH9A1 ALDOA ALMS1 ALOX12B ALOXE3 ALYREF AMOT ANP32A ANP32B ANP32E ANXA1 ANXA2 ANXA5 ANXA6 APEX1 API5 APOB APRT ARCN1 ARF1 ARF4 ARF5 ARG1 ARHGDIA ARHGEF40 ARL6IP4 ARL8B ATAD3A ATIC ATOH1 ATP1A1 ATP1B3 ATP2A2 ATP5F1A ATP5F1B ATP5F1C ATP5F1D ATP5IF1 ATP5PO ATP6V1A AZGP1 BAZ2B BCLAF1 BLMH BPNT2 BRIX1 BSG BTF3 BUB3 C1QBP C1orf35 C2CD3 CA2 CACTIN CACYBP CAD CALML5 CALR CALU CAND1 CANX CAP1 CAPRIN1 CAPZA1 CAPZB CASP14 CAT CBR1 CBS CBX3 CCAR1 CCAR2 CCDC124 CCDC138 CCDC14 CCDC77 CCDC80 CCDC86 CCP110 CCT2 CCT3 CCT4 CCT5 CCT6A CCT7 CCT8 CDC42 CDK1 CDK5RAP2 CDSN CENPV CEP120 CEP128 CEP131 CEP135 CEP152 CEP170 CEP192 CEP250 CEP290 CEP295 CEP350 CEP57 CEP63 CEP68 CEP72 CEP78 CEP95 CEP97 CFL1 CHD4 CHERP CHTOP CIT CKAP2 CKAP5 CKB CKMT1A CLIC1 CLPX CLTC CMPK1 CNP CNTRL COL1A1 COL4A1 COL4A2 COPA COPB1 COPG1 CORO1C COTL1 COX4I1 COX5A CPNE3 CPSF6 CRNN CROCC CS CSDE1 CSE1L CSNK2A1 CSNK2B CSTA CSTB CTPS1 CTSD CYB5B CYB5R3 CYCS DARS1 DARS2 DAZAP1 DBN1 DCD DCXR DDB1 DDOST DDT DDX1 DDX17 DDX18 DDX19A DDX21 DDX27 DDX39A DDX39B DDX3X DDX46 DDX47 DDX5 DDX50 DDX6 DEK DHX15 DHX30 DHX9 DIS3 DKC1 DLAT DLD DNAJA1 DNAJA2 DNAJB1 DNAJC7 DRG1 DSC1 DSC3 DSG1 DSG2 DSP DUT DYNC1H1 EBNA1BP2 ECH1 ECHS1 ECM1 EDC4 EEF1A1 EEF1A2 EEF1B2 EEF1D EEF1G EEF2 EFTUD2 EIF1AX EIF2S1 EIF2S2 EIF2S3 EIF3A EIF3B EIF3C EIF3D EIF3F EIF3G EIF3H EIF3I EIF4A1 EIF4A3 EIF4B EIF4E EIF4G1 EIF4G2 EIF4H EIF5A EIF5B EIF6 ELAVL1 ELOB ELOC EMD EMG1 EMILIN3 ENO1 EPHX1 EPPK1 EPRS1 ERH ERP29 ESD ETF1 ETFA ETFB EWSR1 EZR FABP5 FAF2 FARSA FARSB FASN FAU FBL FDXR FEN1 FGF2 FGG FH FKBP3 FKBP4 FLNA FLNB FLNC FN1 FSCN1 FUBP1 FUBP3 FUS FXR1 FYCO1 G3BP1 G3BP2 G6PD GALK1 GANAB GAPDH GART GCN1 GDAP1 GDF15 GDI2 GFM1 GLO1 GLOD4 GLRX3 GLS GLUD1 GMPS GNAI2 GNB2 GNL3 GOT1 GOT2 GPI GRHPR GRSF1 GSDMA GSPT1 GSTK1 GSTP1 GTF2I GTPBP4 H1-0 H1-10 H1-2 H1-4 H1-5 H2AC18 H2AC21 H2AC6 H2AZ2 H2BC12 H2BC17 H2BC26 H2BC5 H2BC9 H3C15 H4C1 HACD3 HADH HADHA HADHB HAL HARS1 HAT1 HBA1 HBB HCFC1 HDAC1 HDGF HDGFL2 HDLBP HIBCH HINT1 HK1 HMGA1 HMGB1 HMGB2 HMGN1 HMGN2 HMGN4 HNRNPA0 HNRNPA1 HNRNPA2B1 HNRNPA3 HNRNPAB HNRNPC HNRNPD HNRNPDL HNRNPF HNRNPH1 HNRNPH2 HNRNPH3 HNRNPK HNRNPL HNRNPM HNRNPR HNRNPU HP1BP3 HPRT1 HSD17B10 HSD17B12 HSD17B4 HSDL2 HSP90AA1 HSP90AB1 HSP90B1 HSPA1B HSPA4 HSPA4L HSPA5 HSPA8 HSPA9 HSPB1 HSPD1 HSPE1 HSPH1 HTATSF1 HYOU1 IARS1 IARS2 IDH2 IDH3A IDH3B IGF2BP1 IGL ILF2 ILF3 IMMT IMPDH2 IPO5 IPO7 IPO9 IQGAP1 IRS4 ISOC1 IVL JCHAIN JPT1 JUP KARS1 KHDRBS1 KHSRP KIAA0753 KIAA1328 KIF11 KIF14 KIF23 KIF2A KIF7 KPLCE KPNA2 KPNB1 KPRP KRR1 KRT6B LAMP2 LAP3 LARS1 LBR LCN1 LDHA LDHB LGALS7 LMNA LMNB1 LMNB2 LONP1 LRPPRC LRRC40 LRRC47 LRRC59 LTA4H LTF LUC7L LUC7L2 LUC7L3 LYAR LYZ MACROH2A1 MACROH2A2 MAGOHB MAN2A1 MAP2K2 MAP4 MAPRE1 MARCKSL1 MATR3 MCCC2 MCM2 MCM3 MCM4 MCM5 MCM6 MCM7 MDC1 MDH1 MDH2 MGST3 MIB1 MIF MKI67 MPZL1 MRPS18C MSH2 MSN MT-CO2 MTCH2 MTDH MTHFD1 MTHFD2 MYBBP1A MYH10 MYH9 MYL6 MYO1C NACA NANS NAP1L1 NAP1L4 NASP NAT10 NCCRP1 NDUFA9 NDUFS1 NDUFS3 NDUFS8 NEXN NIN NKAP NME1 NME2 NOC2L NOLC1 NONO NOP2 NOP56 NOP58 NPEPPS NPM1 NPM3 NSA2 NSF NSUN2 NUCLEOLIN NUDC NUDT10 NUDT5 NUMA1 NUP93 OAT ODF2 OFD1 OLA1 OTUB1 P4HB PA2G4 PABPC1 PABPC4 PABPN1 PAFAH1B2 PAICS PALLD PARK7 PARP1 PATJ PCBP1 PCBP2 PCM1 PCMT1 PCNA PCNT PDCD11 PDCD6IP PDHA1 PDHB PDIA3 PDIA4 PDIA6 PEBP1 PELP1 PES1 PFAS PFN1 PGAM1 PGAM5 PGD PGK1 PGRMC1 PHB1 PHB2 PHGDH PIGR PIN1 PIP PITRM1 PKM PKP1 PLK1 PLRG1 PLS3 PNN PNP POF1B PPA1 PPIA PPIB PPIF PPL PPM1G PPP1CA PPP1CC PPP2CA PPP2R1A PRDX1 PRDX2 PRDX3 PRDX4 PRDX5 PRDX6 PREX1 PRH1 PRKAR2A PRKCSH PRKDC PRMT1 PRMT5 PRP4K PRPF19 PRPF38B PRPF40A PRPF6 PRPF8 PRPS1 PRRC2C PSAT1 PSIP1 PSMA1 PSMA2 PSMA3 PSMA4 PSMA5 PSMA6 PSMA7 PSMB1 PSMB2 PSMB3 PSMB4 PSMB5 PSMB6 PSMC1 PSMC2 PSMC3 PSMC4 PSMC5 PSMC6 PSMD1 PSMD2 PSMD3 PSMD4 PSMD7 PSPC1 PTBP1 PTGES3 PTMA PYCR2 PYGL RAB10 RAB11B RAB1A RAB1B RAB2A RAB5C RAB7A RACGAP1 RACK1 RAD23B RALY RAN RANBP1 RANBP2 RANGAP1 RAP1B RARS1 RBBP4 RBBP7 RBM12 RBM12B RBM14 RBM15 RBM25 RBM28 RBM3 RBM39 RBM4 RBM8A RBMX RCC1 RCC2 RNH1 RNPEP RNPS1 RO60 RPA1 RPF2 RPL10 RPL10A RPL11 RPL12 RPL13 RPL13A RPL14 RPL15 RPL17 RPL18 RPL18A RPL19 RPL21 RPL22 RPL23 RPL23A RPL24 RPL26 RPL27 RPL27A RPL28 RPL29 RPL3 RPL30 RPL31 RPL32 RPL34 RPL35 RPL35A RPL36 RPL36A RPL37A RPL38 RPL4 RPL5 RPL6 RPL7 RPL7A RPL8 RPL9 RPLP0 RPLP2 RPN1 RPS10 RPS11 RPS12 RPS13 RPS14 RPS15 RPS15A RPS16 RPS17 RPS18 RPS19 RPS2 RPS20 RPS21 RPS23 RPS24 RPS25 RPS26 RPS27 RPS27A RPS28 RPS29 RPS3 RPS3A RPS4X RPS5 RPS6 RPS7 RPS8 RPS9 RPSA RRP1B RRS1 RSL1D1 RTCB RUVBL1 RUVBL2 S100A11 S100A14 S100A16 S100A7 S100A8 S100A9 SAFB SAMHD1 SARNP SBSN SCAF1 SDHA SDHB SEPTIN7 SERBP1 SERPINB12 SERPINB3 SERPINB4 SERPINH1 SET SF1 SF3A1 SF3A2 SF3A3 SF3B1 SF3B2 SF3B3 SF3B4 SFN SFPQ SFXN1 SHMT2 SLC16A1 SLC25A1 SLC25A11 SLC25A13 SLC25A3 SLC25A5 SLC25A6 SLC3A2 SLIRP SMARCA5 SMC4 SND1 SNRNP200 SNRNP70 SNRPA1 SNRPD1 SNRPD2 SNRPD3 SNRPN SOD1 SOD2 SON SPECC1 SPICE1 SPRR1B SPRR2B SPRR3 SPTAN1 SRM SRP14 SRP68 SRP72 SRRM1 SRRM2 SRRT SRSF1 SRSF10 SRSF11 SRSF2 SRSF3 SRSF4 SRSF5 SRSF6 SRSF7 SRSF9 SSB SSBP1 SSR4 SSRP1 SSX2IP ST13 STIP1 STOML2 STRAP SUB1 SUCLA2 SUCLG1 SUMO1 SUMO2 SUPT16H SYNCRIP TAGLN2 TALDO1 TARDBP TARS1 TBC1D31 TCOF1 TCP1 TFAM TGM1 TGM3 TGM5 THOC2 THRAP3 TIMM44 TIMP3 TKT TLN1 TMA7 TMED10 TMED9 TMPO TMX1 TNPO1 TOMM40 TOMM70 TOP1 TOP2A TOP2B TP53 TPI1 TPR TPT1 TRA2A TRA2B TRAP1 TRIM28 TRMT10C TSFM TST TUBA1A TUBA1B TUBAL3 TUBB TUBB2B TUBB4A TUBB4B TUBB6 TUFM TXN TXNDC17 TXNDC5 U2AF1 U2AF2 U2SURP UAP1 UBA1 UCHL1 UPF1 UPF3B UQCRC1 UQCRC2 UQCRFS1 USP14 UTP18 VAT1 VCL VCP VDAC1 VDAC2 VDAC3 VIM VPS29 VRK1 WARS1 WBP11 WDR1 WRAP73 XPO1 XRCC5 XRCC6 XRN2 YARS1 YARS2 YBX1 YOD1 YTHDF2 YWHAB YWHAE YWHAG YWHAQ YWHAZ ZFC3H1 ZG16B ZNF326

Column: elife-70726-supp1.xlsx-U2OS_-_ATM_KO_v_WT_-_INS-Gene_name
Caption: more after CPT treatment compared to only 29 proteins that aggregated less (Figure 2A, **Supplementary file 1**)  MS/MS datasets of aggregated and whole-cell lysate (WCL) protein fractions
Genes (1806): AAAS AACS AAK1 AARS1 AARS2 ABCD3 ABCE1 ABCF1 ABCF2 ABCF3 ACAA1 ACACA ACAD9 ACADM ACADVL ACAT1 ACIN1 ACLY ACO1 ACO2 ACOT1 ACOT7 ACOT9 ACOX1 ACOX3 ACP1 ACSF2 ACSL3 ACTB ACTC1 ACTG1 ACTN1 ACTN4 ACTR1A ACTR2 ACTR3 ADAR ADD1 ADK ADRM1 AFG2A AFG2B AFG3L2 AGPS AHCY AHCYL1 AHNAK AHSA1 AIMP1 AIMP2 AIP AK4 AKAP9 AKR1A1 ALDH18A1 ALDH1B1 ALDH2 ALDH3A2 ALDH4A1 ALDH6A1 ALDH7A1 ALDOA ALMS1 ALOX12B ALOXE3 ALYREF AMPD2 ANAPC7 ANKHD1 ANLN ANP32E ANXA1 ANXA11 ANXA2 ANXA5 ANXA6 ANXA7 AP1G1 AP2A1 AP2A2 AP2B1 AP2M1 AP2S1 AP3B1 AP3M1 APEX1 API5 APOB APOBEC3B APOBEC3C APRT ARAF ARAP1 ARCN1 ARF1 ARF4 ARF5 ARF6 ARFGAP1 ARFGAP2 ARFGAP3 ARFGEF2 ARG1 ARGLU1 ARHGAP29 ARHGDIA ARHGEF1 ARHGEF2 ARHGEF39 ARHGEF40 ARID3A ARL1 ARL3 ARL6IP4 ARL8B ARMC6 ARMC8 ARPC1B ARPC3 ARPC4 ARPC5 ARVCF ASAP1 ASCC3 ASNS ASPSCR1 ATAD3A ATG3 ATIC ATL3 ATOH1 ATP1A1 ATP2A2 ATP5F1A ATP5F1B ATP5F1C ATP5MK ATP5PO ATP6V1A ATP6V1B2 ATP6V1C1 ATXN10 ATXN2 ATXN2L AURKA AZGP1 BABAM2 BAG2 BAG3 BAG6 BAIAP2 BAIAP2L1 BAZ1B BCCIP BCLAF1 BLMH BLVRA BLVRB BMP1 BOP1 BORCS6 BPNT1 BRAP BRAT1 BRD2 BRD3 BRD4 BRIX1 BROX BTAF1 BUB3 BUD31 BYSL BZW1 C17orf75 C1orf198 C1orf35 C2CD3 C8orf82 CACTIN CACYBP CAD CALD1 CALML5 CALR CAMK2D CAMK2G CAMSAP2 CAND1 CANX CAP1 CAPN1 CAPN2 CAPNS1 CAPRIN1 CAPZA1 CAPZB CARHSP1 CARM1 CARS1 CASP14 CASP8 CAT CAV1 CBR1 CBX2 CBX3 CBX5 CC2D1A CCAR1 CCAR2 CCDC138 CCDC14 CCDC6 CCDC77 CCDC80 CCN1 CCNB1 CCP110 CCT2 CCT3 CCT4 CCT5 CCT6A CCT7 CCT8 CCZ1 CD2AP CD59 CDC123 CDC16 CDC20 CDC37 CDC42 CDC42BPB CDC5L CDK1 CDK11B CDK2 CDK4 CDK5RAP2 CDK6 CDSN CDV3 CELF1 CEP120 CEP128 CEP131 CEP135 CEP152 CEP192 CEP250 CEP290 CEP350 CEP41 CEP55 CEP57 CEP57L1 CEP63 CEP68 CEP72 CEP78 CEP95 CEP97 CEPT1 CFL1 CHD1L CHD4 CHERP CHORDC1 CHTF18 CHTOP CILP CIP2A CIT CKAP2 CKAP4 CKAP5 CLASP1 CLASP2 CLIC1 CLIC4 CLPX CLTC CLUH CMPK1 CMSS1 CMTR1 CNBP CNN2 CNN3 CNOT1 CNOT12 CNOT9 CNP CNTROB COASY COG5 COIL COL16A1 COL1A1 COL4A1 COL4A2 COL6A1 COMT COPA COPB1 COPB2 COPG1 COPG2 COPS2 COPS6 CORO1B CORO1C CORO7 CPA4 CPNE3 CPSF6 CPSF7 CRABP2 CRKL CRNN CS CSDE1 CSE1L CSK CSNK1D CSNK2A1 CSRP1 CSRP2 CST4 CSTA CSTB CSTPP1 CT45A3 CTBP2 CTNNA1 CTNNA2 CTNNB1 CTNNBL1 CTNND1 CTPS1 CTSD CTSG CTTN CUL2 CUL3 CUL4B CUL5 CWC22 CWC27 CWF19L1 CYB5R3 CYC1 CYFIP1 CYRIB DAP3 DARS1 DARS2 DAZAP1 DBN1 DBNL DBR1 DCAF7 DCD DCTN1 DDB1 DDX1 DDX11 DDX17 DDX18 DDX19A DDX19B DDX20 DDX21 DDX23 DDX39A DDX39B DDX3X DDX41 DDX42 DDX46 DDX47 DDX5 DDX50 DDX54 DDX6 DECR1 DEK DGKA DHCR24 DHCR7 DHRS2 DHX15 DHX16 DHX30 DHX36 DHX9 DIAPH1 DIAPH3 DIS3 DKC1 DLAT DLD DLG5 DLGAP5 DMBT1 DNAAF5 DNAJA1 DNAJA2 DNAJB1 DNAJB4 DNAJC2 DNAJC7 DNAJC9 DNM1 DNM1L DNM2 DOCK7 DOK1 DPYSL2 DPYSL3 DPYSL4 DRG1 DRG2 DSC1 DSC3 DSG1 DSG2 DSP DST DSTN DTX3L DTYMK DUSP3 DYNC1H1 DYNC1I2 DYNC1LI1 DYNLL1 ECHS1 ECI2 ECM1 ECPAS EDC3 EDC4 EDIL3 EEF1A1 EEF1A2 EEF1B2 EEF1D EEF1G EEF2 EFHD2 EFTUD2 EGFL7 EHD1 EHD4 EIF1B EIF2A EIF2AK2 EIF2B2 EIF2B3 EIF2B4 EIF2B5 EIF2S1 EIF2S3 EIF3A EIF3B EIF3C EIF3D EIF3E EIF3F EIF3H EIF3I EIF3L EIF3M EIF4A1 EIF4A2 EIF4A3 EIF4B EIF4E EIF4G1 EIF4G2 EIF4H EIF5 EIF5A EIF5B EIF6 ELANE ELAVL1 ELP3 EMD EMG1 EML4 ENAH ENO1 EPB41L2 EPB41L3 EPM2AIP1 EPRS1 EPS8L2 ERAL1 ERBIN ERCC6L ERP44 ESYT1 ETF1 ETFA ETFB ETHE1 EWSR1 EXOC1 EXOC4 EXOC5 EXOC6B EXOC7 EXOSC10 EXOSC4 EZHIP EZR F13A1 FABP5 FADS2 FAF2 FAM114A1 FAM120A FAM133B FAM91A1 FAR1 FARSB FASN FASTKD4 FAU FBL FBN1 FBXL18 FDFT1 FDXR FEN1 FERMT2 FGG FHL1 FHL2 FHOD1 FKBP3 FKBP4 FKBP8 FLII FLNA FLNB FLNC FN1 FNDC3A FOXK1 FSCN1 FTH1 FTL FTSJ3 FUBP1 FUBP3 FUCA1 FUS FXR1 G3BP1 G6PD GALE GALK1 GALM GAMT GANAB GAPDH GAPVD1 GART GBF1 GCC2 GCLM GCN1 GDF15 GDI2 GEMIN5 GET3 GET4 GFPT1 GIGYF2 GIPC1 GLIPR2 GLS GLUD1 GMPPA GMPS GNAI2 GNAI3 GNAS GNB1 GNB2 GNG12 GNL1 GNL3 GOLGA2 GPC1 GPS1 GPX8 GRHPR GRSF1 GRWD1 GSDMA GSDMD GSDME GSK3B GSN GSPT1 GSTK1 GSTM3 GSTO1 GSTP1 GTF2E1 GTF2F1 GTF2I GTF3C1 GTF3C5 GTPBP4 GYS1 H1-0 H1-1 H1-10 H1-2 H1-4 H2AC14 H2AC18 H2AC6 H2AZ2 H2BC17 H2BC9 H3C15 H4C1 HABP2 HACD3 HACL2 HADH HADHA HADHB HAL HARS1 HARS2 HAT1 HAUS5 HBS1L HCFC1 HDAC1 HDAC2 HDHD5 HDLBP HEATR1 HEATR3 HEATR6 HEBP1 HECTD3 HERC4 HIBCH HIP1 HLA-C HLTF HM13 HMCES HMGA1 HMGB1 HMGB2 HMGCS1 HMGN2 HMGN4 HMMR HNRNPA0 HNRNPA1 HNRNPA2B1 HNRNPA3 HNRNPAB HNRNPC HNRNPD HNRNPDL HNRNPF HNRNPH1 HNRNPH2 HNRNPH3 HNRNPK HNRNPL HNRNPLL HNRNPM HNRNPR HNRNPU HNRNPUL1 HNRNPUL2 HP1BP3 HS1BP3 HSD17B10 HSD17B4 HSDL2 HSP90AA1 HSP90AB1 HSP90B1 HSPA14 HSPA1B HSPA4 HSPA5 HSPA8 HSPA9 HSPB1 HSPBP1 HSPD1 HSPG2 HSPH1 HTATSF1 HUWE1 IARS1 IARS2 IDE IDH1 IDH2 IDH3A IDH3B IDH3G IFIT5 IGBP1 IGF2BP2 IGFBP2 IGL IK IKBKB IL18 ILF2 ILF3 ILK ILKAP IMPDH1 IMPDH2 INPPL1 IPO11 IPO4 IPO5 IPO7 IPO8 IPO9 IQGAP1 IQGAP3 IRAK1 IRGQ ISOC1 IST1 ITGAV ITGB1 ITGB5 IVD JCHAIN JMJD6 JUP KARS1 KDM3B KHDRBS1 KHSRP KIAA0753 KIAA1328 KIF11 KIF14 KIF15 KIF20A KIF23 KIF2A KIF2C KIF4A KIF5B KIF7 KIFBP KIFC1 KLC1 KLC2 KPLCE KPNA1 KPNA2 KPNA3 KPNA6 KPNB1 KPRP KRT18 KRTAP11-1 KRTAP13-1 KRTAP13-2 KTN1 L2HGDH LACRT LANCL2 LAP3 LARP4 LARS1 LAS1L LASP1 LBR LCN1 LDHA LDHB LGALS1 LGALS3 LGALS7 LIG1 LIMA1 LIMS1 LLGL1 LMNA LMNB1 LMNB2 LONP1 LPIN1 LRPPRC LRRC40 LRRC47 LRRC49 LRRC57 LRRC59 LSM14A LSM14B LSS LTBP1 LTBP4 LTF LTN1 LUC7L LUC7L2 LUC7L3 LYPLA2 LYZ MACF1 MACROH2A1 MACROH2A2 MAGEA4 MAGEB2 MAGED2 MAGOHB MAK16 MAP1B MAP1S MAP2K1 MAP2K2 MAP2K3 MAP3K20 MAP4 MAP7D1 MAPK1 MAPK14 MAPK3 MAPK8 MAPKAP1 MAPRE1 MAPRE2 MASTL MATR3 MBNL1 MCM2 MCM3 MCM4 MCM5 MCM6 MCM7 MCMBP MCTS1 MDC1 MDH2 MDK MEMO1 METAP1 METAP2 METTL13 METTL2A METTL2B MFGE8 MGST3 MIB1 MICALL1 MIF MISP MKI67 MLH1 MMACHC MMS19 MNDA MOB1A MPG MPO MPST MRE11 MRPL1 MRPL11 MRPL13 MRPL14 MRPL24 MRPL28 MRPL3 MRPL37 MRPL38 MRPL39 MRPL45 MRPL46 MRPL53 MRPS17 MRPS2 MRPS27 MRPS30 MRPS34 MRPS5 MRPS7 MRPS9 MRTO4 MSH2 MSH6 MSN MTA2 MTCH2 MTCL1 MTHFD1 MTHFD1L MTHFD2 MTOR MTPAP MTREX MUC5AC MVP MYBBP1A MYEF2 MYH10 MYH9 MYL12A MYL6 MYLK MYO18B MYO1B MYO1C MYO6 NAA10 NAA15 NACA NAP1L1 NAP1L4 NAPA NAPG NARS1 NARS2 NASP NAT10 NCAPD2 NCAPG NCAPH NCCRP1 NCKAP1 NCOA4 NDC80 NDRG1 NDRG3 NDUFA10 NDUFA9 NDUFS1 NDUFS7 NDUFV1 NEDD1 NEK7 NEK9 NELFB NELFCD NEMF NES NF1 NFKB1 NFKB2 NHLRC2 NHP2 NIBAN2 NIFK NIN NIPSNAP1 NIPSNAP2 NKAP NKAPD1 NLN NME2 NME7 NMT1 NNMT NNT NOB1 NOC2L NOG NOL6 NOL9 NOLC1 NONO NOP10 NOP2 NOP56 NOP58 NOSIP NPLOC4 NPM1 NPM3 NQO1 NRAS NRBP1 NSDHL NSF NSUN2 NT5DC2 NTMT1 NTPCR NUBP1 NUBP2 NUCLEOLIN NUDC NUDCD1 NUDCD2 NUDT1 NUDT10 NUF2 NUMA1 NUMB NUP107 NUP133 NUP155 NUP160 NUP205 NUP214 NUP88 NUP93 NUP98 NXF1 OAT OCIAD2 ODF2 OFD1 OGA OGDH OGFR OGT OLA1 OPRPN ORC5 OSBPL10 OTUB1 OXCT1 OXSR1 P4HB PA2G4 PABPC1 PABPC4 PABPN1 PAFAH1B2 PAFAH1B3 PAICS PAIP1 PAK1 PAK2 PALLD PAPSS1 PAPSS2 PARD3 PARP1 PARP14 PARP9 PARVA PATL1 PBK PCBP1 PCBP2 PCBP4 PCK2 PCM1 PCMT1 PCNA PCNT PDCD11 PDCD6IP PDHA1 PDHB PDIA3 PDIA6 PDLIM4 PDLIM5 PDLIM7 PDS5A PDXDC1 PELO PELP1 PES1 PFKL PFKM PFKP PFN1 PFN2 PGAM1 PGAM5 PGD PGK1 PGM1 PGM3 PHB1 PHGDH PHLDA3 PHLDB1 PICALM PIGR PIK3C2A PIK3R4 PIP4K2C PITPNA PITPNB PKM PKN2 PKP1 PKP2 PKP3 PLAA PLAUR PLCD3 PLEC PLIN3 PLK1 PLOD1 PLS3 PMPCA PMPCB PMVK PNN PNP POC5 POF1B POLD1 POLD2 POLDIP3 POLR2B POLR3A POR PPA1 PPFIBP1 PPIA PPIB PPID PPIF PPIG PPIL4 PPM1G PPME1 PPP1CA PPP1CB PPP1CC PPP1R13L PPP2CA PPP2R1A PPP2R1B PPP2R2A PPP2R5D PPP2R5E PPP4C PPP4R1 PPP6C PPP6R3 PRAMEF12 PRAMEF2 PRAMEF8 PRC1 PRDX1 PRDX2 PRDX3 PRDX5 PRDX6 PRIM2 PRKAA1 PRKACA PRKAR2A PRKCA PRKCD PRKD2 PRKDC PRKRA PRMT1 PRMT5 PRP4K PRPF19 PRPF38A PRPF38B PRPF40A PRPF6 PRPF8 PRPS1 PRPS2 PRPSAP1 PSIP1 PSMA1 PSMA4 PSMA5 PSMA7 PSMB6 PSMC1 PSMC2 PSMC3 PSMC4 PSMC5 PSMC6 PSMD1 PSMD11 PSMD12 PSMD13 PSMD2 PSMD4 PSMD5 PSME1 PSME4 PSMF1 PSMG1 PTBP1 PTCD3 PTGES3 PTK2 PTPN1 PTPN2 PTPN23 PTRH2 PUF60 PUM1 PWP2 PXN PYCR1 PYCR2 QNG1 QRICH1 QSOX1 RAB10 RAB13 RAB18 RAB1A RAB1B RAB2A RAB35 RAB3GAP1 RAB3GAP2 RAB5C RAB7A RABGAP1 RAC1 RACGAP1 RACK1 RAD21 RAD50 RAE1 RALY RAN RANBP1 RANBP2 RANGAP1 RAP1B RAP2B RAPH1 RARS1 RB1 RBBP4 RBBP6 RBM12 RBM14 RBM15 RBM25 RBM3 RBM39 RBM4 RBM8A RBMX RBP1 RCC1 RCC2 RDH11 RECQL RELA RFC1 RFC2 RFC3 RFC4 RFC5 RFPL4AL1 RHOA RHOG RIC8A RICTOR RIN1 RING1 RIPK1 RIPOR1 RNF2 RNF20 RNF213 RNH1 RNMT RNPS1 RO60 ROCK1 RP9 RPA1 RPAP1 RPF2 RPL10 RPL10A RPL11 RPL12 RPL13 RPL13A RPL14 RPL15 RPL17 RPL18 RPL18A RPL19 RPL21 RPL22 RPL23 RPL23A RPL24 RPL26 RPL27 RPL27A RPL28 RPL29 RPL3 RPL30 RPL31 RPL32 RPL34 RPL35 RPL35A RPL36 RPL36A RPL37A RPL38 RPL4 RPL5 RPL6 RPL7 RPL7A RPL8 RPL9 RPLP0 RPN1 RPS10 RPS11 RPS12 RPS13 RPS14 RPS15 RPS15A RPS16 RPS17 RPS18 RPS19 RPS19BP1 RPS2 RPS20 RPS21 RPS23 RPS24 RPS25 RPS26 RPS27 RPS27A RPS27L RPS28 RPS29 RPS3 RPS3A RPS4X RPS5 RPS6 RPS6KA1 RPS6KB1 RPS7 RPS8 RPS9 RPSA RPUSD3 RRAS2 RRBP1 RRM1 RRM2 RRM2B RRP1 RRP12 RRP1B RRS1 RSL1D1 RSRC1 RSRC2 RTCA RTCB RTF1 RTRAF RUVBL1 RUVBL2 RWDD1 S100A10 S100A11 S100A14 S100A16 S100A7 S100A8 S100A9 SACK1D SACS SAFB SAMHD1 SAR1A SAR1B SARNP SARS2 SART1 SART3 SASS6 SBDS SBSN SCAF1 SCFD1 SCGB2A1 SCP2 SCRIB SCRN1 SCYL1 SDHA SDHB SEC13 SEC16A SEC22B SEC23IP SEC24A SEC24B SEC24C SEC24D SEC31A SEC61B SEH1L SEMA3B SEPTIN10 SEPTIN11 SEPTIN5 SEPTIN7 SEPTIN9 SERBP1 SERPINB12 SERPINB3 SERPINE1 SERPINH1 SF1 SF3A3 SF3B1 SF3B2 SF3B3 SF3B6 SFN SFPQ SGPL1 SH3GL1 SH3GLB1 SHC1 SHCBP1 SHMT2 SHROOM3 SKIC3 SLAIN2 SLC25A1 SLC25A10 SLC25A13 SLC25A3 SLC25A5 SLC25A6 SLC3A2 SLIRP SLK SLTM SMAD3 SMAP1 SMARCA4 SMARCA5 SMARCAD1 SMARCC1 SMC1A SMC2 SMC4 SMCHD1 SMG9 SMPDL3B SND1 SNRNP200 SNRNP27 SNRNP70 SNRPA SNRPD1 SNRPD2 SNRPD3 SNRPE SNRPG SNRPN SNU13 SNW1 SNX12 SNX2 SNX27 SNX3 SNX4 SNX5 SNX6 SNX8 SON SP100 SPAG5 SPAG9 SPART SPATS2 SPC25 SPICE1 SPR SPRR2B SPTAN1 SPTBN1 SQLE SQSTM1 SREK1 SREK1IP1 SRGAP2 SRI SRM SRP14 SRP54 SRP68 SRP72 SRP9 SRPK1 SRPRA SRPRB SRRM1 SRRM2 SRRT SRSF1 SRSF10 SRSF11 SRSF2 SRSF3 SRSF4 SRSF5 SRSF6 SRSF7 SRSF9 SSRP1 SSX2IP ST13 STAM STAT1 STAT2 STAT3 STAT6 STIP1 STK26 STRAP SUB1 SUCLA2 SUCLG1 SUCLG2 SUGT1 SULT1A1 SUMO1 SUN1 SUPT16H SUPT5H SURF4 SYMPK SYNCRIP SYNE2 TACO1 TAF15 TAF7 TAGLN TAGLN2 TAMM41 TARDBP TARS1 TAX1BP1 TBC1D1 TBC1D15 TBC1D23 TBC1D31 TBCD TBCE TBCEL TBL3 TCERG1 TCOF1 TCP1 TCP11L1 TFAM TFB1M TFB2M TFCP2 TFG TFRC TGFB1I1 TGFB2 TGM1 TGM2 TGM3 TGM5 THADA THBS1 THRAP3 THUMPD3 THY1 TIAL1 TIGAR TIMM44 TIMP3 TIPRL TJP1 TK1 TKFC TKT TLK2 TLN1 TMEM263 TMEM33 TMOD3 TMPO TMX2 TNPO1 TNS3 TOLLIP TOM1 TOMM34 TOMM70 TOP1 TOP2A TOP2B TOPBP1 TPI1 TPM1 TPM3 TPM4 TPR TPT1 TPX2 TRA2A TRA2B TRAF2 TRAP1 TRIM21 TRIM25 TRIM28 TRIM33 TRIM4 TRIM43B TRIM48 TRIM49 TRIM49B TRIM49D1 TRIP12 TRIP13 TRIP6 TRMT10C TSFM TSG101 TSLIG3A TSLIG3B TSN TSPYL5 TST TTC1 TTC27 TTC4 TTF2 TTK TTLL12 TTLL5 TUBA1A TUBA1B TUBA1C TUBA3E TUBA4A TUBAL3 TUBB TUBB2B TUBB3 TUBB4A TUBB4B TUBB6 TUBB8 TUBG1 TUBGCP2 TUBGCP3 TUFM TWF1 TWF2 TXLNA TXN TXNDC5 TXNRD1 TYMS U2AF1 U2AF2 U2SURP UAP1 UBA1 UBA5 UBA6 UBAP2 UBAP2L UBE2D3 UBE2I UBE2L3 UBE2M UBE2O UBE2Z UBE4B UBTF UBXN6 UBXN7 UFD1 UGDH UGP2 UMPS UNC13D UPF1 UQCRC1 UQCRC2 USO1 USP10 USP11 USP14 USP24 USP32 USP47 USP5 USP7 USP9X UTP18 VAPA VARS1 VASP VAT1 VCL VCP VDAC1 VDAC2 VDAC3 VIM VPS13C VPS18 VPS26A VPS28 VPS4A VPS4B VPS51 VPS53 VRK2 VTA1 WAPL WASHC5 WDR1 WDR18 WDR36 WDR6 WDR77 WDR90 WIPI2 WNK1 WRAP73 XAB2 XPNPEP1 XPO1 XPO5 XPOT XRCC5 XRCC6 XRN1 XRN2 YARS1 YARS2 YBX1 YES1 YKT6 YTHDC1 YTHDC2 YTHDF1 YTHDF2 YTHDF3 YWHAB YWHAE YWHAG YWHAH YWHAQ YWHAZ ZC3H11A ZC3H15 ZC3HAV1 ZC3HAV1L ZCCHC17 ZG16B ZNF185 ZNF512 ZNF638 ZRANB2 ZW10 ZYX
